Paper: PMC11218610
Gene lists read by software from the paper's tables and supplementary files (Rummagene). Names were converted to human gene symbols, whatever the organism studied; row order is not kept.

Column: v319.xml-Table_1-Gene
Genes (12): CCND1, CCNE1, E2F3, EGFR, ERBB2, ERBB3, FGFR3, MDM2, PIK3CA, PPARG, RXRA, TERT

Column: v319.xml-Table_2-Gene
Genes (22): ARID1A, ARID2, ASH1L, ATM, BRCA2, CDKN1A, CDKN2A, CREBBP, ELF3, EP300, ERCC2, KDM6A, KMT2A, KMT2C, KMT2D, PTEN, RB1, RBM10, STAG2, TP53, TSC1, ZFP36L1
